Paper: PMC10655574
Source: Rummagene, which extracts columns of genes from supplementary tables. Genes are given as human symbols even where the study used another organism, and not in the table's order.

Column: pnas.2312595120.sapp.pdf-3-Unnamed_1
Genes (20): ANKH, ARID4B, CLEC12B, EGLN3, EMSY, F3, FBXL5, FCHO2, LAMTOR1, LAPTM4A, MAPRE3, RFXAP, SLCO5A1, STK11IP, TMEM196, TMEM200C, TMEM242, TSG101, USP32, ZNF202

Column: pnas.2312595120.sapp.pdf-4-BLCA
Genes (16): ANKH, ARID4B, CLEC12B, EMSY, FBXL5, FCHO2, HMGB3, LAMTOR1, MAPRE3, RFXAP, STK11IP, TMEM196, TMEM242, TSG101, USP32, ZNF202

Column: pnas.2312595120.sapp.pdf-8-Unnamed_0
Genes (9): ANKH, ARID4B, EGLN3, F3, HMGB3, RFXAP, TMEM200C, TMEM242, TSG101
